Gene lists read by software from the paper's tables and supplementary files (Rummagene). Names were converted to human gene symbols, whatever the organism studied; row order is not kept.

Genes (15): AGPS, CFL1, DLD, ELAVL1, HMGB1, IFNA1, IFNA13, IFNA14, IFNA4, IFNA8, NRAS, PANX1, SMG9, TBK1, VDAC2
Column: DataSheet1.docx-0-Features
Caption: Click here for additional data file

Genes (15): ACSL3, AKT1S1, ARF6, COPZ1, DAZAP1, FTMT, KIF20A, NEDD4, PEDS1, RELA, SLC3A2, SRSF9, TFAM, VCP, VDAC2
Column: DataSheet1.docx-1-Features
Caption: Click here for additional data file

Genes (15): ATP5MC3, CFL1, DLD, DNAJB6, HIF1A, HILPDA, KRAS, LIG3, MAPK8, MICU1, PANX1, SELENOI, TIMM9, VDAC2, WIPI2
Column: DataSheet1.docx-2-Features
Caption: Click here for additional data file

Genes (15): AIFM2, AKT1S1, ARF6, ATF4, BRD3, CISD1, HIF1A, PEDS1, PPARD, PRDX1, PRDX6, RELA, SLC3A2, TXN, VDAC2
Column: DataSheet1.docx-3-Features
Caption: Click here for additional data file

Genes (2344): A2M, A4GALT, AADAC, AARD, ABCA10, ABCA12, ABCA3, ABCA6, ABCA8, ABCC2, ABCC3, ABCC6, ABHD14A, ABI3BP, ABO, ACADL, ACADSB, ACAN, ACBD7, ACCS, ACKR1, ACMSD, ACOX2, ACOXL, ACP7, ACSBG1, ACSL5, ACSM1, ACSM3, ACSM5, ACSS1, ACTL8, ACTN2, ADA, ADAM12, ADAMDEC1, ADAMTS17, ADAMTS20, ADAMTS3, ADAMTS4, ADAMTS5, ADAMTS6, ADAMTS8, ADAMTSL2, ADAMTSL3, ADCY2, ADGB, ADGRA1, ADGRB1, ADGRB2, ADGRB3, ADGRD1, ADGRF1, ADGRF4, ADGRF5, ADGRG2, ADGRG3, ADH1A, ADH1B, ADH1C, ADH6, ADHFE1, ADIRF, ADM, ADRA1A, ADRA2A, ADRB1, ADRB2, ADRB3, AFF3, AGER, AGMAT, AGO2, AGR3, AGRP, AGTR2, AHCYL2, AJAP1, AK1, AK8, AKAP14, AKAP3, AKR1B10, AKR1B15, AKR1C4, ALDH1L2, ALDH2, ALDH3B1, ALDH3B2, ALDH5A1, ALDOB, ALKAL2, ALOX15, ALOX15B, ALPG, ALPK2, ALPL, ALPP, ALS2CL, ALX1, ALYREF, AMN, AMOT, AMPD1, AMT, AMY1A, AMY2A, AMY2B, ANGPT1, ANGPTL1, ANGPTL4, ANGPTL5, ANKFN1, ANKK1, ANKLE1, ANKRD24, ANKRD29, ANKRD44, ANKRD55, ANLN, ANO5, ANXA13, AOC3, APCDD1L, APOBEC2, APOBEC3B, APOBEC4, APOD, APOH, AQP1, AQP2, AQP3, AQP4, AQP5, AQP6, AQP7, ARC, AREG, ARHGAP11A, ARHGAP11B, ARHGAP20, ARHGAP24, ARHGAP31, ARHGAP44, ARHGAP6, ARHGEF39, ARID3A, ARL14, ARL9, ARRDC3, ARSL, ART4, ARTN, ASF1B, ASNS, ASPA, ASPG, ASPM, ASPNAT, ASS1, ATAD2, ATAD3C, ATAD5, ATOH8, ATP11A, ATP13A4, ATP1A2, ATP1B2, ATP6V0D2, ATP8A1, ATP8B3, AUNIP, AURKA, AURKB, AUTS2, AXIN2, AZU1, B3GALNT1, B3GALT2, B3GAT1, B3GNT4, B3GNT5, B3GNT8, B4GALNT1, B4GALNT3, B4GALNT4, B4GALT6, BAAT, BAG2, BAGE, BANK1, BARD1, BASP1, BCAM, BCHE, BCL2L10, BCL2L15, BCO1, BDKRB1, BEND6, BHMT2, BICDL2, BIRC5, BLK, BLM, BMAL2, BMP2, BMP3, BMP5, BMP7, BNIPL, BOK, BOP1, BORA, BPIFA1, BPIFA2, BRCA1, BRCA2, BRI3BP, BRINP3, BRIP1, BRSK1, BTBD9, BTC, BTG2, BTNL8, BTNL9, BUB1, BUB1B, C10orf105, C10orf95, C11orf16, C11orf21, C11orf52, C12orf56, C16orf54, C16orf89, C18orf54, C19orf33, C1QL1, C1QL4, C1QTNF6, C1QTNF7, C1orf116, C1orf141, C1orf210, C1orf87, C22orf15, C2CD4A, C3, C4A, C4BPA, C5orf34, C5orf46, C6, C6orf118, C7, C7orf57, C8B, C8orf34, C9orf152, CA10, CA13, CA2, CA3, CA4, CA9, CABCOCO1, CABLES1, CABYR, CACHD1, CACNA1D, CACNA2D2, CACNB1, CACNB4, CACNG6, CALB1, CALCB, CALML3, CAMK2N2, CAPN12, CAPN3, CAPN6, CAPN8, CAPN9, CAPS, CAPSL, CARD14, CARF, CARNS1, CASP12, CASQ2, CASR, CASS4, CASTOR2, CAT, CATSPERD, CATSPERE, CATSPERG, CAV3, CAVIN2, CAVIN4, CBARP, CBFA2T3, CBLN4, CBS, CBX2, CBX7, CCDC13, CCDC141, CCDC146, CCDC150, CCDC152, CCDC17, CCDC170, CCDC18, CCDC183, CCDC198, CCDC33, CCDC34, CCDC60, CCDC68, CCDC78, CCDC85A, CCL11, CCL13, CCL14, CCL17, CCL19, CCL20, CCL23, CCL26, CCL7, CCL8, CCNA2, CCNB1, CCNB2, CCNE1, CCNE2, CCNF, CCNP, CCR2, CCR4, CCR6, CCT5, CCT6B, CD109, CD164L2, CD1A, CD1B, CD1C, CD1E, CD200R1, CD207, CD22, CD300LF, CD300LG, CD302, CD40LG, CD52, CD55, CD69, CD74, CDC20, CDC25A, CDC25C, CDC45, CDC6, CDC7, CDCA2, CDCA3, CDCA4, CDCA5, CDCA7, CDCA8, CDH15, CDH18, CDH2, CDH20, CDH24, CDH7, CDHR3, CDHR4, CDK1, CDK2, CDK5R1, CDK5R2, CDK6, CDKL1, CDKL2, CDKN2A, CDKN3, CDO1, CDSN, CDT1, CDX2, CEACAM21, CEACAM4, CEACAM6, CEACAM8, CEBPA, CELF2, CENPA, CENPE, CENPF, CENPH, CENPI, CENPK, CENPL, CENPM, CENPN, CENPO, CENPU, CENPW, CEP112, CEP128, CEP152, CEP55, CERKL, CES4A, CFAP100, CFAP107, CFAP144, CFAP157, CFAP161, CFAP20DC, CFAP221, CFAP276, CFAP43, CFAP52, CFAP57, CFAP58, CFAP61, CFAP65, CFAP70, CFAP73, CFAP77, CFAP90, CFAP91, CFAP95, CFD, CFI, CFTR, CGA, CGAS, CGNL1, CGREF1, CH25H, CHAD, CHADL, CHAF1A, CHAF1B, CHEK1, CHEK2, CHGB, CHI3L2, CHIA, CHIT1, CHMP1B, CHRDL1, CHRM1, CHRNA5, CHRNA9, CHRNB2, CHST11, CHST6, CHST8, CHST9, CHTF18, CIBAR2, CIITA, CIMAP3, CIMIP1, CIMIP2B, CIMIP6, CIP2A, CIROZ, CISH, CITED2, CKAP2, CKAP2L, CKMT2, CKS1B, CKS2, CLCNKA, CLCNKB, CLDN10, CLDN18, CLDN2, CLDN23, CLDN8, CLEC10A, CLEC3B, CLEC4F, CLEC9A, CLGN, CLIC2, CLIC3, CLIC5, CLIC6, CLSPN, CLTCL1, CLTRN, CLU, CLUL1, CLXN, CMKLR2, CMYA5, CNGA3, CNGA4, CNGB3, CNIH2, CNMD, CNR1, CNR2, CNTFR, CNTN3, CNTN6, CNTNAP2, CNTNAP4, COCH, COL11A1, COL12A1, COL14A1, COL17A1, COL1A1, COL21A1, COL22A1, COL28A1, COL2A1, COL4A3, COL4A4, COL5A2, COL5A3, COL6A5, COL6A6, COL7A1, COLEC12, COMP, CORO2B, COX4I2, COX7B2, COXFA4L3, CPA3, CPA4, CPAMD8, CPB2, CPD, CPED1, CPLX2, CPM, CPNE7, CPQ, CPS1, CPT1C, CPXM1, CR2, CRABP1, CREBRF, CREG2, CRLF1, CRTAC1, CRY2, CRYM, CSAG1, CSAG2, CSAG3, CSE1L, CSF2, CSRP2, CST2, CST3, CST5, CT45A5, CTAG1B, CTAG2, CTF1, CTHRC1, CTPS1, CTSE, CTSG, CTSH, CTSO, CTSV, CTXN1, CX3CL1, CX3CR1, CXCL14, CXCL17, CXCL5, CXCL6, CXCL8, CYB5A, CYBRD1, CYFIP2, CYP17A1, CYP24A1, CYP27A1, CYP2A6, CYP2B6, CYP2C18, CYP2F1, CYP3A5, CYP3A7, CYP4B1, CYP4F3, CYP4X1, CYP4Z1, CYS1, CYSLTR1, DAAM2, DAPK1, DAPK2, DBF4, DBF4B, DCAF4L2, DCDC2B, DCN, DDIAS, DDN, DDX11, DDX39A, DEPDC1, DEPDC1B, DES, DHDH, DIAPH3, DIO1, DIO2, DIRAS1, DIRAS3, DKK1, DLC1, DLEC1, DLGAP5, DLL3, DLX3, DLX6, DMBT1, DMC1, DMRTC1B, DMTN, DNA2, DNAAF1, DNAAF6, DNAH10, DNAH12, DNAH6, DNAH7, DNAH9, DNAI1, DNAI2, DNAI3, DNAI7, DNAJB13, DNAJC22, DNALI1, DNASE1L3, DNASE2B, DNMT1, DNMT3B, DOK4, DOK7, DONSON, DPEP2, DPF1, DPP4, DPYS, DPYSL2, DPYSL5, DRAM1, DRC2, DRC3, DRC5, DRD1, DRGX, DRP2, DSC2, DSC3, DSCAM, DSCAML1, DSCC1, DSG3, DSN1, DSP, DTHD1, DTL, DTYMK, DUOX1, DUOX2, DUOXA1, DUOXA2, DUSP1, DUSP26, DUSP9, DYNLRB2, DYNLT4, DYNLT5, E2F1, E2F2, E2F7, E2F8, ECE2, ECEL1, ECHDC2, ECRG4, ECT2, ECT2L, EDA, EDA2R, EDN3, EDNRB, EFCAB10, EFCAB6, EFCC1, EFHB, EGLN3, EIF3C, EIF4EBP1, EIF4EBP3, ELANE, ELFN2, ELN, ELOVL4, ELOVL6, EMB, EMCN, EME1, EMP2, ENAM, ENKUR, ENPP1, ENPP5, ENTPD3, ENTREP1, EPDR1, EPHA10, EPHA3, EPHA4, EPHA7, EPHB1, EPHB2, EPHB6, EPHX1, EPHX2, EPOP, ERBB4, ERCC6L, ERICH3, ERN2, ERO1A, ESAM, ESCO2, ESPL1, ESYT3, ETNPPL, ETV1, EVA1C, EVPL, EVPLL, EXO1, EXOC3L4, EYA2, EZH2, F10, F11, F12, F13A1, F2, F5, F7, FAAH, FAAP24, FABP3, FABP4, FADS1, FADS2, FAM107A, FAM111B, FAM131C, FAM133A, FAM149A, FAM162B, FAM171A2, FAM184A, FAM216B, FAM222A, FAM3D, FAM81B, FANCA, FANCB, FANCD2, FANCG, FANCI, FANK1, FAT4, FBN2, FBP1, FBXL16, FBXL8, FBXO15, FBXO2, FBXO32, FBXO43, FBXO45, FBXO5, FCAMR, FCER1A, FCER2, FCGBP, FCGRT, FCHO2, FCMR, FCN3, FCRL1, FDCSP, FEN1, FFAR2, FGA, FGB, FGD1, FGF11, FGF12, FGF14, FGF5, FGFR2, FGFR3, FGL1, FHL1, FHL5, FHOD3, FIGN, FIGNL1, FIRRM, FKBP10, FLNC, FLRT3, FMN1, FMO2, FMO3, FMO4, FMO5, FNDC5, FNIP2, FOLR1, FOLR2, FOS, FOSB, FOSL1, FOXA2, FOXD1, FOXD3, FOXF2, FOXG1, FOXI2, FOXL2, FOXM1, FOXQ1, FREM2, FRMD5, FRY, FRZB, FSCN1, FSD1, FSTL5, FXYD1, FXYD3, FYB2, FZD10, G6PD, GABBR2, GABRA3, GABRG2, GABRQ, GAD1, GAGE1, GAGE12D, GAGE12J, GAGE2A, GAGE2B, GAGE2D, GAGE4, GAL, GAL3ST1, GAL3ST2, GALNT14, GALNT17, GALNT6, GANC, GAP43, GAPDH, GAPT, GARNL3, GAS2L2, GAS2L3, GATA1, GATA5, GATA6, GBX2, GCLC, GCNT4, GCOM1, GCSAML, GDF1, GDF10, GEM, GEN1, GFAP, GFRA1, GGH, GGT6, GGTA1, GGTLC1, GHR, GHRL, GINS1, GINS2, GINS3, GINS4, GIPR, GJB1, GJB2, GJB3, GKN2, GLB1L2, GLB1L3, GLCCI1, GLDC, GLIPR1L2, GLOD5, GLS2, GMNN, GMPR, GMPS, GNA14, GNG11, GNG4, GNG7, GNMT, GNPNAT1, GOLT1A, GPA33, GPC2, GPC4, GPC5, GPC6, GPD1, GPD1L, GPIHBP1, GPM6A, GPR12, GPR137C, GPR158, GPR160, GPR19, GPR34, GPR37, GPR37L1, GPR39, GPR63, GPRC5C, GPRIN1, GPRIN2, GRAMD2A, GREB1L, GREM1, GRIA1, GRID2IP, GRIN2A, GRIN2D, GRM4, GRM5, GRM7, GSAP, GSTM1, GSTM5, GTF2IRD2B, GTSE1, GTSF1, GUCA1A, GZMB, H2AC6, H2AX, H2AZ1, H2BC11, H2BC17, H2BC9, H3C14, H3C2, HABP2, HAP1, HAS3, HASPIN, HBA1, HBA2, HBB, HCN1, HCN4, HDC, HELLS, HEPACAM2, HEPHL1, HHATL, HHIP, HHIPL2, HHLA2, HIGD1B, HILPDA, HJURP, HK2, HLA-DMA, HLA-DMB, HLA-DOA, HLA-DOB, HLA-DPA1, HLA-DPB1, HLA-DQA1, HLA-DQA2, HLA-DQB1, HLA-DQB2, HLA-DRA, HLA-DRB1, HLA-DRB5, HLF, HMCN1, HMGA1, HMGA2, HMGB2, HMGB3, HMGCLL1, HMGCS2, HMMR, HMX2, HNF1B, HNMT, HOATZ, HOMER2, HOPX, HOXA1, HOXA10, HOXA11, HOXA13, HOXA9, HOXB13, HOXB6, HOXB7, HOXB8, HOXB9, HOXC10, HOXC11, HOXC13, HOXC6, HOXC8, HOXC9, HOXD1, HOXD10, HOXD11, HOXD13, HP, HPDL, HPGD, HPGDS, HPN, HPSE2, HROB, HS3ST2, HS3ST5, HSD17B11, HSD17B13, HSD17B2, HSD17B6, HSF2BP, HSPB7, HTR1D, HTR2C, HTR3A, ICAM4, ICAM5, ID4, IDUA, IER5L, IFNE, IFT57, IGF2BP1, IGF2BP2, IGF2BP3, IGFALS, IGFBP1, IGFBP3, IGFN1, IGLON5, IGSF1, IGSF9, IGSF9B, IHH, IL11, IL12B, IL12RB2, IL13RA2, IL17RE, IL1R2, IL20RB, IL22RA1, IL33, IL36RN, IL37, IL5RA, IL6, IL6R, INA, INCENP, INHA, INHBA, INHBE, INMT, INPP4B, INSYN1, IP6K3, IPCEF1, IQCN, IQGAP3, IRX1, IRX2, IRX3, IRX4, IRX5, IRX6, ISL2, ISLR2, ISM2, ISX, ITGA10, ITGA5, ITGA8, ITGA9, ITGB6, ITGBL1, ITIH2, ITIH3, ITIH5, ITM2A, IVL, IYD, IZUMO4, JAML, JCHAIN, JPH4, KBTBD11, KCNA3, KCNA5, KCND2, KCND3, KCNE1, KCNG1, KCNH5, KCNJ10, KCNJ11, KCNJ15, KCNJ5, KCNK17, KCNK3, KCNK5, KCNK9, KCNMB4, KCNQ1, KCNRG, KCP, KHDC1L, KHDRBS2, KIAA0319, KIAA0408, KIF11, KIF12, KIF14, KIF15, KIF18A, KIF18B, KIF1A, KIF20A, KIF20B, KIF23, KIF24, KIF2C, KIF3C, KIF4A, KIF4B, KIF5A, KIF6, KIFC1, KIR2DL4, KISS1R, KLF15, KLF2, KLHDC1, KLHDC7A, KLHL31, KLHL5, KLK12, KLK14, KLK2, KLK6, KLK8, KLRB1, KLRG1, KNDC1, KNL1, KNSTRN, KNTC1, KPNA2, KREMEN2, KRT1, KRT16, KRT27, KRT6A, KRT6B, KRT6C, KRT78, KRT83, KRTAP5-2, KYNU, L1CAM, LAMA1, LAMA2, LAMP3, LAMP5, LANCL3, LARGE1, LBP, LCN10, LCT, LDHD, LEFTY2, LEMD1, LEP, LGALS2, LGALS4, LGI3, LGR6, LHCGR, LHFPL3, LHFPL4, LHFPL5, LHX1, LHX2, LHX5, LHX8, LILRA3, LILRA4, LIN28A, LIN28B, LINGO2, LIPK, LMF1, LMNB1, LMNB2, LMO3, LMOD1, LMTK1, LOC728392, LONRF2, LOXL2, LPL, LRAT, LRFN4, LRP12, LRP2BP, LRP4, LRP8, LRR1, LRRC18, LRRC31, LRRC36, LRRC52, LRRC71, LRRIQ4, LRRK2, LRRN3, LRRN4, LTBP2, LTC4S, LTF, LURAP1, LUZP2, LY6K, LY86, LYPD3, LYPD6, LYPD6B, LYRM9, LYZ, MAB21L4, MACROD2, MAD2L1, MAGEA1, MAGEA10, MAGEA11, MAGEA12, MAGEA2, MAGEA3, MAGEA4, MAGEA6, MAGEA8, MAGEA9B, MAGEB1, MAGEB2, MAGEC1, MAGEC2, MAGEE2, MAGI3, MAL, MALL, MAMDC2, MAMSTR, MAOA, MAOB, MAP1B, MAP1LC3C, MAP3K15, MAP3K19, MAP6, MAP6D1, MAPK10, MAPK15, MARK1, MAST1, MASTL, MAT1A, MATN3, MB, MBIP, MCEMP1, MCF2L2, MCHR1, MCM10, MCM2, MCM3, MCM4, MCM5, MCM6, MCM7, MCM8, MECOM, MED12L, MEF2C, MEGF11, MEGF6, MEIOC, MELK, MELTF, MEOX1, MEOX2, MEST, METRN, MEX3A, MFAP4, MFAP5, MFSD2A, MFSD2B, MGAT5B, MGLL, MGP, MIA, MICU3, MIS18A, MKI67, MKRN3, MLLT11, MLPH, MMD, MMEL1, MMP1, MMP12, MMP14, MMP28, MMP3, MMP9, MMRN1, MMS22L, MND1, MOCOS, MORN5, MPHOSPH9, MPP2, MPZL2, MRC1, MRNIP, MROH6, MROH7, MROH9, MS4A1, MS4A15, MS4A2, MS4A8, MSANTD1, MSI1, MSLN, MT1G, MT1H, MTARC2, MTBP, MTFR2, MTHFD2, MTURN, MUC1, MUC13, MUC15, MUC16, MUC21, MUCL3, MUSK, MUSTN1, MYBL1, MYBL2, MYBPH, MYBPHL, MYEOV, MYH1, MYH11, MYL3, MYO18B, MYO19, MYOC, MYOCD, MYOM2, MYOZ1, N4BP2L1, NAA11, NALCN, NAMPT, NAP1L2, NAPSA, NBPF4, NCALD, NCAM2, NCAPD2, NCAPD3, NCAPG, NCAPG2, NCAPH, NCMAP, NDC1, NDC80, NDNF, NDRG2, NDRG4, NEB, NECAB2, NECTIN3, NEDD9, NEFH, NEGR1, NEIL1, NEIL3, NEK2, NELL1, NEMP1, NETO1, NETO2, NEURL1, NEXMIF, NFIX, NGFR, NHLRC4, NINJ2, NIPAL4, NKAIN1, NKX1-2, NKX2-1, NKX6-1, NLRP1, NME5, NMNAT3, NMU, NOCT, NOD1, NOSTRIN, NOTUM, NPAS3, NPC1L1, NPC2, NPFFR2, NPR1, NPTX2, NPW, NR0B1, NR0B2, NR3C2, NRGN, NRM, NRN1L, NSD2, NSG1, NT5C1A, NTF4, NTNG1, NTRK2, NTRK3, NTS, NUDT1, NUDT12, NUF2, NUP155, NUP210L, NUSAP1, NWD1, NXF3, NXPH4, OCA2, OCLN, ODAD1, ODAD2, ODAM, OGDHL, OGN, OIP5, OIT3, OLFM1, OLIG1, OMD, OR51E1, ORC1, ORC6, ORM1, ORM2, OTULINL, OTX1, OVGP1, P2RY12, P2RY13, P2RY14, P2RY6, P3H2, P3H4, PACRG, PACSIN1, PADI1, PADI3, PAEP, PAGE1, PAGE2, PAH, PAICS, PALM3, PAQR9, PARM1, PARP15, PARPBP, PAX7, PAX9, PBK, PBXIP1, PCARE, PCDH15, PCDH20, PCDH7, PCDHA1, PCDHA5, PCDHB2, PCLAF, PCNA, PCP4L1, PCSK1, PCSK2, PDE1A, PDE4C, PDE6A, PDK4, PDSS1, PDZD2, PEBP4, PEDS1-UBE2V1, PENK, PFKFB4, PFKP, PFN2, PGBDF, PGC, PGM5, PGR, PHACTR1, PHACTR3, PHF19, PHGDH, PHLDA3, PHYHD1, PI15, PI16, PI3, PID1, PIF1, PIGR, PIK3IP1, PIMREG, PIP, PIP5K1B, PIP5KL1, PITPNM3, PITX1, PITX2, PKHD1, PKIB, PKMYT1, PKNOX2, PKP2, PLA1A, PLA2G10, PLA2G12B, PLA2G1B, PLA2G2A, PLA2G4F, PLAC1, PLAC8, PLAC9, PLAU, PLCD1, PLCH1, PLCH2, PLCXD3, PLD4, PLD5, PLEKHH1, PLIN2, PLIN5, PLK1, PLK4, PLLP, PLOD2, PLPP4, PLPPR1, PLPPR4, PLXNA2, PMAIP1, PNCK, PNMA2, PNPLA3, PNPLA7, POC1A, PODN, POLA2, POLE, POLE2, POLQ, POLR3G, PON1, PON3, POP1, POPDC1, POPDC3, POU2AF3, POU2F3, POU3F2, POU4F1, POU5F1, POU5F1B, PPAT, PPBP, PPIL6, PPP1R1B, PPP1R3C, PPP1R3G, PPP1R42, PPP2R2C, PPT2, PRAC2, PRAME, PRAP1, PRC1, PRDM13, PRDM16, PRELP, PRG4, PRICKLE4, PRIM1, PRKAA2, PRKCG, PRKCZ, PRKDC, PRMT8, PRODH, PRR11, PRR15L, PRR29, PRSS1, PRSS12, PRSS3, PRTFDC1, PRX, PSAT1, PSG3, PSMC3IP, PSMD11, PSRC1, PTCH1, PTCHD1, PTCHD4, PTGDR2, PTGDS, PTGER2, PTGS2, PTH1R, PTHLH, PTK6, PTN, PTPN13, PTPRH, PTPRN, PTPRN2, PTPRT, PTPRU, PTTG1, PXMP4, PYGL, PYROXD2, PZP, QPCT, QPRT, RAB37, RAB3B, RACGAP1, RAD51, RAD51AP1, RAD54B, RAD54L, RAET1E, RAI2, RALGPS1, RAMP3, RANBP1, RANBP3L, RAP1GAP, RASGRF1, RASGRP2, RASGRP4, RASL11A, RASSF7, RBL1, RBPMS, RCAN2, RCOR2, RDM1, RECQL4, REG1A, RERG, RERGL, RETN, RETREG1, RFC3, RFC4, RFC5, RFLNA, RFTN1, RGCC, RGN, RGS11, RGS13, RGS17, RGS18, RGS20, RGS22, RGS5, RGS6, RGS9, RHBDL1, RHBG, RHCG, RHEBL1, RHEX, RHOBTB2, RHOV, RIBC2, RIC3, RILP, RIMS2, RIPOR2, RIPPLY3, RMDN2, RMI2, RNASE1, RNASE4, RNASEH2A, RNF128, RNF157, RNF180, RNF183, RNF39, RNFT2, ROBO2, RORB, RORC, ROS1, RP1, RPL39L, RPS6KA2, RRAD, RRM2, RS1, RSPH1, RSPH10B2, RSPH4A, RSPO1, RSPO2, RSPO3, RTBDN, RTN4RL1, RUMY1, RUMY2, RUMY4, RUNDC3A, RXRG, S100A1, S100A7, S100A8, S100A9, S100B, S100P, S100Z, S1PR4, SAA1, SAA2, SACK1A, SACK1D, SACK1E, SACK1F, SALL1, SAMD11, SAPCD2, SARDH, SASS6, SATB1, SAXO2, SAXO4, SBSN, SCARA5, SCARF1, SCD, SCEL, SCG3, SCGB1A1, SCGB2A1, SCGB3A1, SCGB3A2, SCML2, SCML4, SCN1A, SCN2B, SCN3A, SCN4B, SCN7A, SCNN1B, SCNN1G, SCTR, SCUBE2, SDR16C5, SEC14L3, SELENBP1, SELENOI, SELENOP, SELENOW, SELP, SEMA3A, SEMA3B, SEMA5B, SERPINA1, SERPINA5, SERPINB3, SERPINB4, SERPINB5, SERPINB7, SERPIND1, SERPINE1, SFRP2, SFRP5, SFTA2, SFTPA1, SFTPA2, SFTPB, SFTPC, SFTPD, SGCA, SGCG, SGMS2, SGO1, SGO2, SH2D5, SHC3, SHCBP1, SHE, SHH, SHISA3, SHOX2, SHROOM4, SIAE, SIGLEC6, SIGLEC8, SIM1, SIX2, SIX3, SKA1, SKA3, SKP2, SLAIN1, SLAMF9, SLC10A2, SLC12A8, SLC13A5, SLC14A1, SLC14A2, SLC15A1, SLC15A2, SLC16A1, SLC16A11, SLC16A12, SLC16A14, SLC16A4, SLC16A5, SLC16A7, SLC18A2, SLC1A1, SLC1A6, SLC1A7, SLC22A3, SLC25A21, SLC26A5, SLC26A9, SLC27A1, SLC2A1, SLC2A5, SLC30A10, SLC34A2, SLC38A1, SLC39A8, SLC40A1, SLC44A3, SLC44A4, SLC46A2, SLC47A1, SLC4A4, SLC51A, SLC52A1, SLC5A11, SLC5A12, SLC5A2, SLC5A5, SLC5A7, SLC5A9, SLC60A1, SLC6A15, SLC6A17, SLC6A20, SLC6A4, SLC7A10, SLC7A11, SLC7A4, SLC7A5, SLC8A3, SLCO1A2, SLCO4C1, SLCO5A1, SLF1, SLFNL1, SLIT3, SLPI, SMAD6, SMARCD3, SMC1B, SMC2, SMCO3, SMIM43, SNAI1, SNCG, SNED1, SNRPN, SNTN, SNX25, SNX30, SOD3, SOHLH1, SORBS1, SORBS2, SORCS1, SORCS2, SOSTDC1, SOX11, SOX2, SOX21, SOX6, SOX8, SP6, SP8, SP9, SPAG5, SPAG6, SPAG8, SPANXC, SPARCL1, SPATA18, SPATA4, SPATA6L, SPATS1, SPC24, SPC25, SPDEF, SPDL1, SPEF1, SPEF2, SPHK1, SPIB, SPINK1, SPINK13, SPINK2, SPINK5, SPMIP6, SPMIP8, SPNS3, SPOCD1, SPOCK1, SPP1, SPRY2, SPTLC3, SPTSSB, SPX, SRD5A2, SRGAP1, SRL, SRSF12, SRXN1, SST, SSTR1, SSTR2, SSX1, SSX2IP, ST3GAL5, ST6GALNAC1, ST6GALNAC6, STAC, STAP1, STC1, STC2, STEAP1, STEAP2, STEAP4, STIL, STING1, STK32A, STK33, STMN1, STMN2, STOML3, STRA6, STRIP2, STXBP1, STXBP5L, SULF1, SULT1A1, SULT1A2, SULT1C2, SULT1E1, SUSD2, SUSD4, SUV39H1, SUV39H2, SV2A, SYBU, SYCE2, SYCP2L, SYNDIG1L, SYNE1, SYNGR3, SYNGR4, SYT1, SYT13, SYT14, SYT15, SYT5, SYT8, SYTL1, TACC3, TARS1, TBC1D31, TBX2, TBX4, TBX5, TCEA3, TCF19, TCF21, TDRD10, TDRD5, TDRP, TEAD4, TEDC1, TEDC2, TEF, TEKT1, TEKT3, TEKT4, TERT, TESC, TESMIN, TESPA1, TEX15, TEX19, TF, TFAP2A, TFAP2E, TFCP2L1, TFF1, TFR2, TFRC, TGFBR2, TGM5, THBS4, THSD7B, TICRR, TIMELESS, TK1, TLCD3B, TLL2, TLR10, TLR2, TLR3, TLR5, TM4SF19, TM4SF20, TM4SF4, TMC4, TMED6, TMED7-TICAM2, TMEFF1, TMEM100, TMEM108, TMEM119, TMEM125, TMEM130, TMEM132A, TMEM132C, TMEM132D, TMEM132E, TMEM145, TMEM150A, TMEM158, TMEM163, TMEM171, TMEM190, TMEM200C, TMEM212, TMEM213, TMEM232, TMEM236, TMEM243, TMEM270, TMEM273, TMEM37, TMEM45A, TMEM59L, TMEM74, TMEM80, TMEM91, TMPO, TMPRSS2, TMPRSS6, TMT1A, TNC, TNFRSF10C, TNFRSF13B, TNFSF13, TNFSF15, TNN, TNNC1, TNNC2, TNNI3K, TNNT1, TNNT2, TNS1, TNS2, TNS4, TNXB, TOB1, TOGARAM2, TONSL, TOP2A, TOPBP1, TOX, TPPP, TPPP3, TPSAB1, TPSB2, TPSD1, TPT1, TPTE, TPX2, TRAIP, TREH, TREM2, TREML1, TRIB3, TRIM15, TRIM22, TRIM59, TRIM9, TRIP13, TRMT9B, TROAP, TRPA1, TRPC6, TRPV3, TRPV6, TSACC, TSC22D3, TSKU, TSLP, TSPAN1, TSPAN11, TSPAN19, TSPAN32, TSPAN4, TSPEAR, TSPOAP1, TSTD1, TTC16, TTC29, TTK, TTLL10, TTLL7, TTLL9, TUBA1B, TUBA1C, TUBA3C, TUBA4B, TUBB, TUBB2B, TUBB3, TUBG1, TUSC3, TWIST1, TXNIP, TXNRD1, TYMS, TYRP1, UBE2C, UBE2S, UBE2T, UBTD1, UBXN10, UCHL1, UCK2, UCN2, UCN3, UGT1A9, UGT2B15, UGT3A1, UGT3A2, UHRF1, UNC13B, UNC45B, UNC5D, UPK1B, UPK2, UST, VAX1, VCAN, VCX3A, VEGFD, VEPH1, VGF, VIL1, VILL, VIPR1, VRK1, VSIG1, VSIG2, VWA2, VWA3A, VWA3B, VWA5A, VWDE, VXN, WASF1, WDHD1, WDR38, WDR62, WDR76, WFDC12, WFDC2, WFIKKN2, WIF1, WNK3, WNT10A, WNT11, WNT16, WNT2B, WNT4, WSCD2, WT1, WTIP, XG, XIRP1, XKRX, XRCC2, YBX2, ZBBX, ZBTB16, ZBTB18, ZBTB7C, ZBTB8B, ZCWPW2, ZDHHC11, ZDHHC15, ZFHX4, ZFP2, ZFP42, ZGRF1, ZIC1, ZIC2, ZMAT1, ZMAT4, ZMYND10, ZMYND12, ZMYND15, ZNF229, ZNF280A, ZNF280B, ZNF300, ZNF367, ZNF385B, ZNF441, ZNF488, ZNF491, ZNF493, ZNF540, ZNF626, ZNF658, ZNF662, ZNF671, ZNF69, ZNF695, ZNF737, ZNF750, ZNF763, ZNF98, ZSCAN31, ZSCAN4, ZWILCH, ZWINT, ZYG11A
Column: DataSheet2.xlsx-DEGs-Tag
Caption: Click here for additional data file

Paper: PMC9549118
